Source: Rummagene, which extracts columns of genes from supplementary tables. Genes are given as human symbols even where the study used another organism, and not in the table's order.

Genes (877): EPB41L3, HSPD1, HSD17B11, ZCCHC17, BOP1, MYO1B, PPIB, EIF2AK2, DDX6, DDB2, MYL6, HNRNPU, SEC23B, RAP1B, RBBP4, RBBP6, RPS24, COXFA4, RER1, ANLN, DDX17, HSDL1, STT3B, ERGIC2, TMBIM6, EEF1A2, SMU1, EML4, NOP56, RPL27A, RBM34, RPL36, RBM28, AHSA1, HNRNPDL, SFPQ, SACM1L, USP39, VASP, RAB8A, PDE12, TCOF1, MTPAP, CAPZA2, UTP11, EPRS1, DIS3, RRP1B, PSMB5, KARS1, UBA1, DDX27, SRPRB, HSPA9, BRIX1, HADHA, RAP2B, PPIA, H1-1, NONO, FHL3, CCN1, MCM5, NQO1, HINT2, MAT2A, CCT8, SLC25A11, BUB3, PITPNB, RPS6, RPL38, CYFIP1, RAB2A, RPS11, CARS1, DNAJA2, ALDH18A1, FRG1, VCL, DCTN4, ABLIM1, FXR1, PPP1CB, FBL, POLR1B, RRM1, MCM2, HDAC2, RPL28, MRPL19, EPB41L2, ALDH9A1, GSTP1, ESYT1, HSPA4, RAB6A, RAB1A, CTCF, HAT1, MRPL16, FERMT2, ELP3, SFXN3, PTBP1, CORO1C, RRM2, CAPN2, PPA1, GTPBP1, TOMM40, STAU2, RPS17, YBX1, POR, EIF2S1, PALLD, EEF1G, PDLIM5, YIPF5, RPL7L1, RSL1D1, SDHA, SUMO3, ELAVL1, HSPA8, PSMC4, GTPBP4, MYBBP1A, RBM39, NOP58, ZBTB11, DDX1, G6PD, FABP5, TSR1, STAT1, DDX18, SEPTIN10, HNRNPR, H1-0, MTHFD1, PIGK, DDX24, RPL32, UTP18, ARF6, DDX54, RPL13, WDR1, CAP1, FAF2, RPLP2, AAR2, CLTC, CNDP2, STT3A, SPCS1, MRPL47, UTP25, SFXN1, LGALS1, TOP2B, WDFY1, NUCLEOLIN, AIMP2, MRPL3, YTHDF3, TOP1, PPAT, RAB21, RFC1, DDOST, EIF3G, RPF1, VDAC2, HUWE1, RPS15, SYNCRIP, GMPS, RRP8, GNB1, FDXR, UTP15, ACSL3, NFXL1, MAGT1, UPP1, RPL23, RPL37, HNRNPA0, MRPL45, SUN1, EIF5B, PES1, SRSF11, CSRP1, FLNA, SEC11A, RPS25, PRPF19, CAD, GART, TXNRD1, NUDT5, COPG1, RAE1, RPN2, PSMD1, FHL1, SEH1L, PAFAH1B3, LASP1, ARPC2, AP2A1, WDR46, LARP7, MRPL13, ACTN4, RPL23A, NPM1, GNB1L, CCT6A, RMP64, MSN, RAB32, AP3M1, TYMS, NEMF, ALDOA, ADNP, SPCS2, UPF1, L2HGDH, SF3B3, RPL18A, ADSS2, RPF2, RPL27, PCNA, CAP2, SLC25A3, RPS3A, TIMM21, PHB2, OTUB1, USP36, RPL18, PAICS, EZR, DDX31, SLTM, ARCN1, MAP4, ENO1, WDR77, DHX9, OCIAD2, ADH5, SEC61A1, CCT5, PSMD3, RPL9, APOBEC3B, SAMM50, FADS2, LMF2, ACTL6A, RELA, STRAP, HSPE1, NKRF, MCM7, MCM4, GNL2, CCDC71, NAT10, RPS3, RRAS, TRIM25, MAP2K3, HCFC1, LBR, TRAP1, FDPS, RPL34, FBLN7, LAS1L, PSMA2, WDR18, DYNC1H1, RPL4, PAK1IP1, ARHGDIA, TCF25, HSPA5, ZC3H18, EIF3D, PPM1G, PLAA, CIAO1, SRPRA, CAPZA1, ADISSP, EBNA1BP2, TUBB3, CSDE1, SEC31A, SAFB, MRPL39, SHMT2, ACO1, DHRS2, SGPL1, PA2G4, TMCO1, LDHA, SCRN1, GDI2, KRT18, DNAJA1, LMAN2, PDCD11, MOCS2, H1-4, WDR3, RPSA, LYAR, DDX5, ILF3, RALY, GPC6, TOP2A, PLCG1, CPPED1, SPATS2L, RPL15, ARFGAP3, SRP72, MRPS9, SLC3A2, ASS1, DARS2, PRKDC, PAAF1, DERL1, HSPH1, KIF2C, PIGU, PTGES3, RPL14, PRPF8, GTF3C1, MAOA, YBX3, RANBP2, ELOA, RPL10, SRRM1, RCN2, RRP1, SLC1A4, ETF1, COPB1, HIKESHI, RBMX2, AHCTF1, PSMD2, ZC3HAV1, CCT4, IQGAP1, NSF, POP4, IPO7, U2AF2, HNRNPK, CAPZB, ACTN1, WDR12, NOC2L, TBL3, NUP43, ARL1, GPC1, SLC2A1, KNOP1, SUPT16H, AUP1, LMNB1, NSA2, EIF3A, SSR4, BUD23, HNRNPH3, RCC1, UBB, RPL31, TRIP6, HNRNPL, MRPS34, MSH6, NCAPH, VCP, SNRNP200, SEPTIN8, PSMC2, ACAT2, PSMG1, USP10, PFN2, FKBP2, VPS26A, ERCC3, C1QBP, DHX15, NMT1, RAB10, TTLL12, SEPTIN7, REXO4, PIGT, CCT7, POLR2B, VAPA, DDX50, ACAA2, PABPC1, ACO2, RPS4X, TMEM33, RPL37A, ACLY, RPA1, PSMC5, SUMO2, DAD1, SOAT1, SORD, NOP16, XRN2, NOL10, SNRPD1, TAGLN2, ABHD14B, HMGCS1, NAA50, ACOX1, SBSN, MOGS, RPL26, CHD3, MYO1C, RPS15A, CARM1, CFL1, ARFGAP1, CYB5R3, PUM3, RAB5C, WDR70, CDK6, MRPL9, SLC25A5, RPS5, PFN1, DIMT1, ATP5F1A, SBDS, SIN3A, ZNF326, MTCH2, MYH10, TPI1, RPP30, RPL7, RPL11, RPL8, PKM, FEN1, LDHB, CAV1, RBM14, AP1G1, FN1, YIF1A, PGM2, IFI16, RAB7A, DNAJA3, TIMM50, ARHGEF2, UQCRC2, BMS1, CSTF1, TUBB, CLN6, SON, MCU, NAP1L4, RPL35A, MTAP, IMPDH2, IMP4, HNRNPD, MT-CO3, WDR5, YWHAB, HSD17B10, SHMT1, LIG1, TRIP12, MYO5A, GNAI3, NOL9, CHD4, RNH1, UTP23, SRM, ATP1A1, PHGDH, TXNL1, TUBB4B, PHIP, RECQL, CTBP2, ARF4, ARL6IP5, MEPCE, DCD, CMTR1, SEPTIN11, RIOX1, MACROH2A2, SEC24C, CTPS1, FLNB, NXF1, TMED10, RFK, ATIC, NIFK, HADHB, PSMB6, ASNS, NPLOC4, SDC1, RBMX, AP2M1, CCNT1, MSH2, ELOC, COPB2, PDLIM7, NSD2, HDAC1, FUS, FKBP4, BPNT1, VDAC1, CACYBP, MRPL2, HNRNPM, CTSZ, RPL3, LARS1, TCP1, MAK16, RRS1, CCT3, NMD3, RPL29, SEC13, DDX39B, ACOT9, STAU1, NUMA1, DDX52, MAP7D1, PLEC, CUL1, UGP2, HP1BP3, DHX30, PPWD1, UQCR10, WDR36, AKR1B1, LMNA, RRBP1, CSNK1A1, FLNC, PRDX2, HM13, ATP5F1B, LTA4H, BAZ1A, FYTTD1, COTL1, NFIC, PAFAH1B1, EEF1D, XPC, RPL19, SUMO1, FAM111B, RPS14, HK1, SLC35B2, COPA, RPN1, FBRSL1, ZNF512, YWHAZ, LMAN1, PPIC, CMAS, TUFM, AP3B1, WDR13, ARPC1A, ABCD3, PMPCB, PEBP1, EEF2, PFAS, P4HB, EXOSC10, KIFC1, BRCC3, PTRH2, PABPC4, GBE1, LANCL1, HNRNPF, NOP53, ARL8B, CHORDC1, ABCE1, RPS20, RPL6, PRDX3, U2AF1, TMEM11, EIF3L, RPL21, RPS27L, MKI67, PRMT5, COLGALT1, AP3D1, APEX1, UQCRQ, PARP2, ILF2, RPS13, RSBN1L, NPEPPS, COX4I1, MTCH1, RPS9, MYO1D, UGDH, TMEM167A, SLC1A5, XRCC6, EED, RHOG, SRRM2, AHNAK, PLEK2, MAGEA4, MRPL37, ZMPSTE24, POP1, RAB14, PSMC1, RAB5B, EIF4A3, GRHPR, SAFB2, CDC20, GMPPB, BANF1, RRP9, GAPDH, USP7, DHCR7, AP2B1, RBM12B, DHX40, RAN, SRPK1, CHTOP, LIMA1, FASN, RPS16, PDIA6, ADD3, RPL22, MFGE8, TARS1, NNT, SURF6, SND1, RPL7A, DARS1, RAB13, MRPL20, SUPT5H, PSMA6, TM9SF3, HNRNPUL1, SLC25A10, TECR, PNP, FTSJ3, MATR3, WDR82, RPL5, IARS1, RPL12, MACROH2A1, PGD, ADAR, PDPR, RCC2, PRR11, MYH9, SCAMP3, RTCB, ANXA1, VIM, XRCC5, NLE1, RARS1, ZNF22, RPL10A, SKIC8, TRA2B, POLR1C, EIF3B, MTA1, DNMT1, IFT25, AP2S1, SSRP1, HSP90B1, MRPL15, TWF2, PDIA3, C1orf35, HSP90AB1, HACD2, EIF3I, EIF6, OSBP, INCENP, BLVRA, TBCB, SURF4, NOC3L, CDC42, SMC4, TRMT1, IMPA1, GFM1, VDAC3, SRP68, USP5, TIMM44, RPS2, RPS8, TUBB6, DECR1, PDHA1, BAZ1B, POGZ, TFRC, MTA2, YTHDC1, AHCY, NOP2, MCM6, MYG1, CANX, MRPS5, RRP12, DDX10, TIPRL, BCAP31, GLS, WDR75, DHCR24, SEC23A, PGK1, GNL3, PRMT1, HSP90AA1, HSPB1, DUSP11, GET4, HACD3, GANAB, SRSF3, FSCN1, RACK1, MCM3, DRG1, HNRNPLL, FBXO22, RPL30, UQCRC1, BLVRB, NSUN2, DDX21, PRPF3, MOV10, CSRP2, POLDIP2, PNN, DKC1, PRDX6, SUCLG1, GLYR1, CORO1B, SLC25A6, STAT3, SERPINH1, RPS7, RPL24, ACOT7, H4C1, FHL2, CLIC4, VAMP7, MDH2, NARS1, GFPT1, HNRNPA3, ARFGAP2, RPS23, HNRNPH1, SRPK2, ANXA5, FARSB, CCT2, PCBP1, RPL35, SMAP1, ABCF1, RAB18, RB1, MAGED2, PYGB, ATAD2, TLN1, PARP1, DCAF13, CPNE3, DDX56, TP53I11, LMCD1, EFTUD2, H1-10, NAP1L1, MIF, DDB1, H3-7, PPP6C, RPS19, AP1M1, NF2, RAB35, RRP7A, PRDX1, RPS18, HNRNPAB
Column: 41594_2024_1294_MOESM4_ESM.xlsx-Supplementary_Data_2_-_Sheet_2-Unnamed_2

Genes (981): EHHADH, PPP1CB, DDX20, TUFM, MRPL58, NDUFB10, SNRNP200, H4C1, ATP2A2, NSF, TRA2B, POGZ, INTS1, LRPPRC, NPM1, EIF3B, IMMT, TERF2, LMNA, STT3B, USP3, RCC1L, NKRF, PUM3, CPSF2, RPL35A, RPL4, USP22, MPRIP, LARS1, FHL2, PSMC5, RBMS1, DHRS2, DIMT1, SUMO3, YES1, RNF111, INTS11, DLAT, NOP58, KAT7, MISP, THOC1, FLOT1, MIDEAS, VDAC3, SRRM2, PLEC, NUP155, POLR1B, LZTS2, TAF2, XRCC5, L2HGDH, NUP160, SHPRH, CXXC1, ERLIN1, MICALL1, RPL15, RUVBL2, UTP18, RRP8, SART1, TRRAP, SLC25A15, CDC16, DYNC1H1, FARSA, NTPCR, RIOX1, NOP9, PTRH2, RPL19, METTL17, SLC25A22, SRP68, EIF4A3, ACAT1, TOE1, KPNA2, CDK9, OCIAD2, RBM27, THRAP3, GUF1, AAAS, DUSP11, CPNE3, SMC6, WDR82, NIPSNAP2, RECQL, RRP12, RPL28, AGK, TRIM33, MTDH, NOP53, MCM7, MRPS34, DDX50, RNF20, RBM7, RRS1, RFC5, AK4, DNTTIP2, PRKDC, EEF2, ATN1, RPS2, ACTN1, NDUFV2, CCNT1, FHL1, POM121C, RPL8, ERH, PTBP1, DNAJC11, MYH10, TROAP, DHRS7, DDX51, DIS3, TUBB6, TRIP12, DNAJB12, VDAC1, AATF, PIAS3, PBXIP1, HADHB, TCP1, LPP, NUP98, ZMYM2, PML, USP39, WRNIP1, LEO1, DDX28, MRPS9, PRDX1, NUP205, RPS5, CAVIN1, PGAM5, RTRAF, PLEKHA5, NSUN2, ZNF106, ZMYM4, CAV1, TFB1M, SACK1G, JMJD1C, MRPL37, SNRNP70, CRIP2, DDX46, CBR4, LUZP1, SF1, PHGDH, NOP56, SLC25A1, SMARCA2, RBM25, DDX52, ARGLU1, USP36, VARS1, PKP2, YY1, POLDIP3, SRPRB, RPS3, TFIP11, TECR, WDR74, AP2M1, WDR43, ATP1A1, KRT18, FYTTD1, RPN2, FCF1, PKP3, PARD6G, RTCB, DCAF7, TMEM214, GTF3C1, NOL11, RNF213, FRMD6, FARSB, NDUFS2, PRPF19, MYO1C, RBM10, EIF4A1, POLR2C, DGKA, RBM22, ADAR, SGPL1, ALDH18A1, INTS12, EMG1, LRRC59, MORC3, COBL, PIGS, PRORP, TSLIG3A, RANBP2, GNL3, IARS1, NDUFV1, LAMC2, SPTAN1, WDR75, ZC3H4, GSE1, COMT, PUF60, U2AF1, PPP2R1A, RPS8, RALY, MARCHF7, RBM14, LIMS1, TRIM22, NOC4L, POLR2A, ZC3H11A, FBL, NDUFB4, CPSF7, RRP1B, HNRNPAB, ALDH6A1, PCF11, DDX21, PARP1, USP6NL, WDR18, SHROOM3, BOP1, ZC3H14, PTPN1, NDUFA13, RPS4X, ASPH, DDX54, NDUFS1, PSMD2, EXD2, DPF2, MRPS23, PHB2, G3BP1, CBX8, CEP170, EFTUD2, ZC3HAV1L, CLN6, XAB2, EXOSC10, FECH, U2SURP, HSD17B10, PNN, IPO5, PNPT1, ZNF318, DROSHA, EBP, YARS2, RBM15, MRPL16, RPS16, NNT, SF3B3, CHP1, PSPC1, NIPBL, PELP1, SRSF3, VIRMA, TK1, SLF2, NOP14, AURKB, RPL21, URB2, KDM1A, NOL10, CBX4, FAM120A, NCLN, VIM, COPA, RAI14, NUFIP2, NDC1, KDELR2, MACROH2A1, SENP1, ACTN4, NDUFS8, LMCD1, ARHGAP21, CLPX, SF3B2, SLC25A6, DNAJA1, RPF2, CHAMP1, MTCH2, DERL1, UTP3, FEN1, HSDL2, DDX42, RPL14, RASSF8, TRAF2, SUMO1, SIPA1L3, VEZF1, GTF2I, ZNF281, PIAS2, TNRC18, CEBPZ, CLTC, UTP6, PKM, RPS15A, CPSF3, HSDL1, GLYR1, SLC25A13, ILF3, SRPRA, GCN1, SIPA1L1, NCOR2, SLC3A2, TIMM29, GNL3L, HADHA, PCBP1, FUBP3, DNMT1, INTS7, ACO2, TRIP6, LIMD1, MYO18A, HNRNPH1, PRAME, ADNP2, CKAP4, TRAM1, KIAA1671, LDHA, SYNPO, IGF2BP2, TOP2B, YME1L1, CCT4, TRIM24, RPL5, NBN, DDX5, ABLIM1, IMP3, RPL9, ATP5F1B, RAB10, HSPB1, TSLIG3B, ZNF512, CORO1B, HK2, RHOF, CDC20, NUP93, THOC2, DARS1, COIL, EIF2B4, TM9SF3, IDH2, POLR2B, GNL2, RAB34, PLCD3, RUVBL1, SMCHD1, LMNB1, AKAP8L, SETX, INCENP, NARS2, HIPK3, MTA2, RBM17, HLTF, SNRPD2, PDIA6, CPSF1, AQR, MRPS25, WDR46, EIF6, RFC1, RPS18, ATP5F1A, RPL23A, TOR1AIP1, RBM28, RCC1, WAC, NUDT21, RCL1, PLK1, KIF22, HSD17B12, RPL30, NOC3L, DHX33, PLRG1, CCNT2, RACK1, MAGED2, MFAP1, PRR11, CNP, MTREX, TEX10, ARMCX3, PDIA3, PHF3, NIPSNAP1, DARS2, RPL6, SLIRP, GATAD2A, DHX9, NES, PIGT, ATP5PO, ABCD3, PRPF31, MLF2, MEAF6, TUBB, IQGAP1, RPL38, DDX47, ZNF638, XRCC6, GLS, HNRNPA2B1, DHX15, LAMB3, HNRNPU, MYL6, MTHFD1, MTA1, ZNF609, RPS14, RPL12, MYBBP1A, RPS9, SPATA20, PRPF38A, EIF3A, YBX1, WDR3, CSRP2, RNF168, BAZ1B, HNRNPM, MT-CO2, EIF2AK2, MRM1, CBLL1, RPP30, HNRNPD, NOP2, PRPF40A, CORO1C, GOT2, MGA, HSP90AB1, GANAB, DHX30, HNRNPL, UTP15, TRIM56, MCM5, CHERP, HEATR1, SUN1, SYMPK, ACSL3, FTSJ3, ZNRD2, LAS1L, CDK5RAP3, SHROOM2, RPL10, TMPO, TFRC, MYO6, RPS23, CCAR2, HNRNPH3, SLC25A12, SNW1, YTHDF1, MRPL24, COPG1, SERPINH1, RNMT, TJP1, SMARCD2, DOCK7, PAF1, HNRNPA1, FUS, PXDN, GTF2H3, TOP1, URB1, MOGS, LONP1, RPL27A, FOXM1, RPS17, NARS1, LRWD1, LTN1, RDH11, ATP5F1C, PEX11B, ZNF280B, ESYT1, WDR5, KDM5B, RNF216, DDX49, GIGYF2, MTHFD1L, NOL6, CYC1, SNIP1, IK, AGPS, UHRF1, UQCRC2, MICAL2, RBM6, THOC6, CSNK2B, RACGAP1, TRIM28, RAE1, DDX18, MRM2, FDXR, PDS5A, TMEM201, PNO1, SUMO2, RECQL5, CFL1, NUMB, NOC2L, KIFC1, HSP90B1, DDX41, MTPAP, LMNB2, PPIL4, CDC5L, MRPL13, RFC2, CSTF1, LUC7L2, RPL18A, ZFR, DDX1, SMARCA5, CTNND1, TOP3A, LBR, ZNF496, SEC61A1, PARD3, MACROH2A2, GTF2H4, TAP2, ITPR2, HIPK1, ACSL4, NOL9, SVIL, HP1BP3, CDKN2AIP, GPX8, MYH9, FLNA, FASTKD4, SLX4IP, CCT3, NXF1, ILF2, TIMM50, TPRN, RPL7L1, RPS6, MRPS15, SACK1H, CTNNB1, RAB35, MYO1B, FIP1L1, AUTS2, EIF4G2, CTR9, WIZ, BRCA1, MCM3, DCAF13, QPCTL, RPS7, SMC5, TGFB1I1, RPS3A, SF3B1, HSPA8, CLEC11A, AP2A1, RPN1, INTS6, CSRP1, HNRNPF, CPSF6, PSMC6, NUP133, TARS2, TAB2, UTP20, TPP1, ZC3H18, SPCS2, ACIN1, ACADM, PDHB, HNRNPDL, MYO1D, TCF20, EP400, PDLIM5, RFC4, KTN1, DDX56, RAD18, CTNNA1, CDC73, MYO19, GNB2, MRPS22, SENP2, EEF1G, LGALS3BP, ZMYM3, PHF5A, SLC25A19, ACAA2, KANSL1, UTP14A, MTIF2, CSNK2A2, DNAJB2, RPL24, EBNA1BP2, NUP153, RPL27, CDC27, UPF1, RFC3, ARVCF, RMDN3, EWSR1, OSBPL8, USP54, NDUFA9, ATXN2, NUP107, RBM39, AMOT, CMAS, PSMD3, ADNP, SRSF7, MCAT, CDK5RAP1, SLC25A3, RAD21, RAN, EPC1, SNU13, HSD17B4, MFN2, SDHA, PCK2, SLX4, RPL22, MRPL14, FASN, RAB13, EPRS1, ZNF326, PDHA1, TSFM, TBL3, TMEM209, TRMT1L, POM121, KIF20A, RNF40, EMC1, TRMT1, LARP4, RANGAP1, TRIM25, ZMYM5, ZCCHC8, CDC42EP1, ZNF608, AFG3L2, TRMT10C, BYSL, ILK, TOMM70, SPTBN1, CHCHD3, TOPORS, PDLIM7, VDAC2, TJP2, STXBP3, RRBP1, SUGP2, PRRC2B, MCM3AP, JCAD, EIF3L, HK1, KIAA1217, RSL1D1, SFXN3, HSPD1, SQSTM1, PCID2, EZHIP, NSUN5, CORO2B, KHDRBS1, IARS2, SFXN1, DNAJA3, RPS20, TMED10, ZNF451, SEC22B, LIMA1, PIAS4, HNRNPUL1, SLC25A24, WDR36, SMTN, SNRNP27, PHB1, SLC25A10, RAVER1, DDX10, ARHGEF2, SIMC1, RPL11, EMD, HNRNPH2, HACD3, FHL3, NDUFA10, PIAS1, AHCTF1, IMP4, IFI16, MBOAT7, LETMD1, HARS2, MKI67, TBL2, POLR1C, DNAJB6, GTF3C3, SDAD1, HNRNPK, BCLAF1, ANAPC1, INTS3, NUP85, PCBP2, RARS1, PDCD11, MCCC1, PDS5B, DLD, RPL13, BMS1, IQGAP3, XRN2, FAF2, RPL3, TIMM44, MRE11, EIF2S2, U2AF2, PWP2, PARP12, DDX27, EXOSC1, RPL7, PTRH1, BCAS2, LEMD3, PISD, ZBTB2, GTF3C5, DDX24, NDUFS3, SLFN5, RPS11, LIG3, CPSF4, ERCC4, NIFK, DHCR7, HNRNPC, CIT, DDX17, CCT7, PPHLN1, ANKFY1, AMOTL2, DDOST, BLM, ERCC3, PPP1R10, MACROD1, PRPF8, NGDN, ZMYND8, RIF1, TTF2, MPHOSPH10, ZC3HAV1, TCOF1, MRPS7, RPL23, SRSF1, TRIM3, RPL7A, GSTZ1, MDN1, TOP2A, RAD50, TMEM33, SMU1, HSPA9, PES1, TSPYL2, GTPBP4, MATR3, LUC7L3, SURF4, SRRT, DNAJC10, SLC16A1, PTPMT1, SLU7, TMEM126A, SUCLG1, RBMS2, RPL18, RBM19, VCP, VRK2, ERLIN2, SHMT2, UTP4, KPNB1, DDX23, RBM33, PPP1R13L, OAS3, CHD4, PHLDB2, SLC25A5, SAMM50, UFL1, PYCR1, RPS13, SMPD4, IRF2BP1, WDR33, GHITM, EIF2A, BRIX1, ATAD2, MOV10, KDM2A, SLC25A11, NEFL, SON, BAG2, RAD54L2, NSMCE1, HSPA5, FXR1, FLNC, ESF1, SMC3, SLC27A1, NAT10, PXN, NR0B1, ARID5B, ATP5PB, ZNF185, RPL10A, NONO, DPM1, PRPF6, ACOT9, DIDO1, SRSF6, ARMCX2, TRAP1, GAPDH, MACF1, YTHDC1, YLPM1, PYCR2, PRKCA, SMC1A, FAM76B, NUP188, TACO1, NSUN4, DNAJA2, PARS2, BAZ2A, CORO2A, KIF23, SFPQ, CCT6A, ADD3, VAPA
Column: 41594_2024_1294_MOESM4_ESM.xlsx-Supplementary_Data_3-Gene_names; 41594_2024_1294_MOESM4_ESM.xlsx-Supplementary_Data_3-Gene_names_1

Genes (22): MGA, USP14, PTPN23, EHMT1, USP8, PLAA, BAZ1B, BLM, GIGYF2, XPO6, ENO1, KDM1A, RANBP3, BPTF, DDX6, UBAP1, USP7, RBM10, SENP1, TOPORS, ATF7IP, RMI1
Column: 41594_2024_1294_MOESM4_ESM.xlsx-Supplementary_Data_4_-_Sheet_1-Gene

Genes (15): HIC2, SMAD4, DDX6, MRPL48, BLM, POLE4, RNF4, ATP6V1H, GPC4, PRORP, HSD17B10, RCC1L, UBAP1, CABIN1, ATRX
Column: 41594_2024_1294_MOESM4_ESM.xlsx-Supplementary_Data_4_-_Sheet_2-Gene

Paper: PMC11402782 (part 2 of 2)
